Paper: PMC8343530
Gene lists read by software from the paper's tables and supplementary files (Rummagene). Names were converted to human gene symbols, whatever the organism studied; row order is not kept.

Column: Table_1.docx-0-Gene_symbol
Caption: and normalized to levels of GAPDH mRNA. The sequences of primers are listed in **Supplementary Table S2**  Click here for additional data file
Genes (10): POLR1B, NEBL, PRPF4, HILPDA, PLEKHS1, CIBAR1, NUFIP1, NUDCD1, TAF1D, CGREF1
